Paper: PMC5001568
Source: Rummagene, which extracts columns of genes from supplementary tables. Genes are given as human symbols even where the study used another organism, and not in the table's order.

Column: v1.xml-Table_5-ASSOCIATED_GENE
Genes (10): VHL, RB1, CDKN2A, TP53, ATM, APC, WT1, PTEN, MEN1, BLM
